Source: Rummagene, which extracts columns of genes from supplementary tables. Genes are given as human symbols even where the study used another organism, and not in the table's order.

Genes (180): IDH2, BST2, POLD4, ZNHIT3, BUB3, DDX56, BIN1, CNR2, ALDH2, FBXW7, ATRAID, NDUFA3, PAM16, ACOT8, NDUFB8, TRAPPC2L, CBY1, ZDHHC12, MDH1, NDUFS8, TMOD1, MR1, GMNN, VAMP8, MCRIP1, RPP30, ACADL, COMMD5, SMAGP, MGST2, CISD1, TRMT1, FIBP, CWC15, MRTO4, PGLS, PDLIM2, CHRAC1, SSBP4, IMP3, RBFA, VEGFB, TIMM13, COMMD4, BEND5, BAG5, TSPAN17, TBCB, DCTN2, ZFAND1, MRPL45, ACY3, MTFR1, NTPCR, NSG1, TKT, MRPL58, CUEDC2, PSMB10, PDRG1, PDK2, COMMD2, GRAP, PDCL3, SNAPC5, ACAA2, TSC22D3, H4C4, SH3BGRL3, S100A1, GMFG, EIF1B, MED6, ABI3, NUDT9, NDUFA7, DNAJC8, RD3, TMEM258, NDUFA9, ATP5IF1, GIPC3, ARL3, ACOT9, GRP, FAM174A, NAGK, GNPTG, TATDN1, SSU72, SLU7, ITGB1BP1, HINT3, LAMTOR4, STARD3NL, PFDN1, SRP14, DENR, DGUOK, MRPS21, LAMTOR1, NUP35, NKAP, SNX3, CNP, NDUFAB1, NDUFS6, COPS6, DNAJC30, SCNM1, LIMD2, DUSP23, OCEL1, AP2S1, COX17, PIN1, UBE2L6, LSM10, SNAPC2, BCAS2, INO80B, ARPP19, MRPL57, SLC48A1, ZMAT5, KRT10, JOSD2, NDUFAF3, TALDO1, RAB1B, SDHAF1, ELOF1, ANAPC16, TMEM256, MOCS2, SRP19, UQCC2, PIGX, MRPS7, GIPC1, NDUFV2, PSMB8, NDUFB4, MFNG, PSMB5, FBXL6, POLR2E, TRMT112, COA4, TMED9, KLHDC1, CCDC102A, SAE1, UQCR10, MRPL27, DCTN6, NMI, LXN, URM1, PSMA7, DNAH8, PCYT2, MRPL41, TIMM22, CCS, TMEM14C, UCP2, RNASEH2C, MRPS34, NDUFC1, DGCR6, RFTN1, UQCR11, PPP1CA, SDHB, EEF1AKMT1, PSMB9, RNASEH1, LAMP3, SNRPC
Column: 41590_2023_1504_MOESM10_ESM.xlsx-gene_list_factor_12_endo_impute-Factor-12
Caption: for factor matrices identified Treg cell depletion-associated endothelial factors (Fig. 3c and Supplementary Table **8**)  Bleomycin_Endo_12,13,15_factors_on_subsets

Genes (165): SETD6, CORO1A, METTL1, ZGRF1, TUBB6, FARP1, ZBTB16, SLCO3A1, SGMS1, SLC1A5, ATG16L2, NOTCH2, FKBP14, MLEC, PSMC3IP, P2RY2, DAPK3, ZSWIM4, CD274, PALM2AKAP2, MRM3, GPR146, THSD4, ALG8, NLE1, HACD1, ZBP1, CD52, DOK1, GALNT18, LETM1, CYTIP, ALKBH4, SLPI, LRCH2, TTC39C, NLRP3, LY6S, CD74, TOP2A, CAMK2N2, OSM, E4F1, PLAT, LAMA1, VPS16, CYTH4, ADAM9, CBFA2T2, DCBLD1, RRP1B, DCLRE1A, RNF152, RPS6KB2, CCR7, OAS2, PUS7, TMEM252, IL1B, IL4R, BLZF1, TRPV2, PWP2, NLRC5, CCL22, C1QA, MTHFD1L, MRPS22, NDUFAF5, ADGRG1, NAPSA, ABCC3, ASB6, RRP9, SLC12A2, PCDHGA6, AMHR2, FKBP5, CNKSR3, GRWD1, C1QC, IL6, DPH5, POLA1, CYB561, BCL2L1, ARMCX4, ELAC2, PLBD1, CYBB, METTL22, RAB11FIP1, RAC2, PISD, PER1, PVR, ABCA4, INHBB, IRF5, WDR25, LSP1, LY6E, SLC19A2, CEP126, HCK, IDO1, QSOX1, METTL27, NR1D1, MYC, TGFBI, PFKFB3, CD53, XDH, SPI1, SLC7A1, ARRDC2, SHROOM3, JCHAIN, SPRY4, GINS3, NAA25, SLC35E4, FCER1G, ITGB2, PCDHGB6, SOCS5, PLPP5, B4GALT5, SERPINE1, CCL17, PMS2, CHD7, IGSF6, CTU1, SCGB1A1, ADAMTS9, SARS2, IL17RC, TINAGL1, INO80C, PLXNA2, SEMA3F, WFDC2, BBOX1, ADAM15, KRT7, GPATCH3, POGK, CCL4, MTRF1, IPO4, TAP1, CAMK1D, SLC6A8, GNAI1, MRPL1, RGS1, LHFPL4, ATP11A, LCAT, PPM1J, LPL, MAP3K6, SEMA7A
Column: 41590_2023_1504_MOESM10_ESM.xlsx-gene_list_factor_13_endo_impute-Factor-13
Caption: for factor matrices identified Treg cell depletion-associated endothelial factors (Fig. 3c and Supplementary Table **8**)  Bleomycin_Endo_12,13,15_factors_on_subsets

Genes (169): ANGPTL4, BID, PARP3, SPHK1, PIM1, BHLHE40, SLC16A13, RELB, FOSL2, GBP3, SH2B2, FKBP5, ASB6, BHLHE41, CASP4, OASL, NOCT, FBXW10, WNK4, ZBTB7C, VIL1, CD82, RIPK2, PPM1J, HSPG2, ICOSLG, TINAGL1, SAMD14, CRYBB3, INHBB, RND1, TCF15, CRISPLD1, PSD, BCL3, BRCA1, PRR7, PLXNB1, NFKBIE, IL6R, TRIM69, GALNT15, ARRDC2, CCHCR1, GCC1, ZHX2, SDCBP2, HUNK, CFAP43, VCAM1, ADAMTSL2, ALPK1, GRAMD1A, PDE4A, SELP, DENND4A, BCOR, SOCS2, NR1D1, IRF5, CDKL1, COL11A2, CTRB1, TNFRSF10B, TEAD1, TGIF1, STING1, POGK, RENBP, ITGA2B, CXCL9, S1PR2, CDC42EP4, FLOT2, ZFP57, USP27X, MIDEAS, IFITM1, ITGB4, NOTCH2, PFKFB3, TNFAIP3, WSB1, EXOC3L4, DLL1, PDK1, EGR2, CNBD2, SHB, CXXC5, MLPH, FAM117A, RDH5, JAK3, MICALL2, CNTD1, CTPS1, ICAM5, A3GALT2, MAFF, CCDC86, OAF, BMF, MRC2, MAP3K14, CLEC12B, AFAP1L2, RD3, TIFA, ICAM4, FOXP4, TEAD3, PER1, BUB1B, SLC25A47, LAT2, TNFRSF12A, GBP5, CSRNP1, HLF, ATL1, ZC3H6, GCH1, CCL17, LZTS3, NEK6, VARS1, NUAK2, RAB20, FAM110D, THRSP, BATF, ATOH8, STX11, TMEM51, CIART, SACK1D, CSF1, PDZK1IP1, NOD2, GBP4, IRF8, NR1D2, SIK1, DRAM1, LITAF, SLC1A5, RIN1, N4BP2L1, GDA, SLC25A25, NEURL3, OSMR, BEAN1, HIPK4, PPARD, GCAT, SNX20, NEURL1B, ACR, DBP, PPP1R18, RNF157, IFI30, ABCC4, BIRC3, DISC1, ATP13A3, FUT2
Column: 41590_2023_1504_MOESM10_ESM.xlsx-gene_list_factor_15_endo_impute-Factor-15
Caption: for factor matrices identified Treg cell depletion-associated endothelial factors (Fig. 3c and Supplementary Table **8**)  Bleomycin_Endo_12,13,15_factors_on_subsets

Genes (186): PRTN3, COX6C, TMEM14C, PIGQ, ATP5F1C, PKM, ACOT7, COTL1, DAP, NUCB1, NTPCR, GGH, TM6SF1, PSMA2, S100A10, TMED9, CD302, DBI, GLRX3, ENO1, PELO, AP2S1, H2AZ1, RBM3, S100A4, COX7B, PSMB7, MRPL27, CUEDC2, PDIA3, GSTM1, GALK2, ANXA5, NDUFB5, PSMA4, TMEM258, EMB, PRKCSH, S100A13, CLTA, PSMA7, ITM2B, CIAO2A, NDUFA10, ECH1, PSMA1, LGALS1, MRPS9, PSMD2, NDUFS8, SSBP4, NDUFB10, DPEP2, ATP5PO, SELENOF, COPE, COMMD4, CFAP126, COXFA4, STX8, FARS2, TSPAN31, APRT, SEC11C, MYDGF, DNAJC15, VIM, RPN2, CCR2, TAGLN2, ADAM15, GAPDH, EBP, DUSP22, NDUFV2, PSMB2, SLC25A4, ARPC1B, SPCS2, PTRHD1, PRDX2, SPINK2, COPS5, SDF2L1, AKR1A1, OSTC, AAMDC, PSMD4, MRPL58, DHRS1, PSMB3, PIGT, FN1, DCTN3, GAMT, SPACA9, LGALS3, MRPL35, MTCH1, MACROH2A1, CASP6, LCMT1, RBX1, ATP5PD, MRPS14, CSNK2B, ATP5PB, CACFD1, F13A1, MRPL4, RSU1, PLCB1, VDAC1, SELENBP1, PRDX3, IAH1, HSD17B10, COPZ1, UQCRC1, NDUFB6, SEC11A, EIF3I, MAGOHB, SEC13, NME2, NDUFC2, NIPA2, ADGRE1, PSMB4, MGST3, MPND, SSR2, ATRAID, KRTCAP2, GPR108, UFC1, SQOR, CD300LG, ITGB7, NDUFS3, MCUB, ACAA2, GRN, INTS11, DYNLRB1, COX5B, TMEM256, STXBP6, ACAT1, REEP5, DMAC1, CFP, STN1, HADH, IFI30, HM13, CTSC, MDH1, GAS7, PARK7, GLOD4, ATP5F1D, STX18, ERP44, DDRGK1, CLEC10A, ARHGDIB, DDOST, TOMM22, GRHPR, CFL1, SNRPA, PPP1CA, ETHE1, NUDT21, SEC61B, BSCL2, CAPG, CYC1, NAA10, TMEM205, MCTS1, PPIB, PYCARD, ALDH2, GET3
Column: 41590_2023_1504_MOESM7_ESM.xlsx-gene_list_factor_5_myeloid_impu-Factor-5
Caption: an inflammatory secretory phenotype (Ccl2, Hif1a, Rel, Cxcl1; factor 22), IFN response (Irf7, Ifit3, Isg1**5**)  KP_Mye 5,15,17,21,23_factors_on_subsets

Genes (190): MCM2, DEK, GMNN, DBF4, RRM1, ATF7IP2, AAAS, IFT27, DNAAF2, RAN, MAGT1, SNRPE, CCNB2, CMC2, NANS, CKS1B, HAUS5, SRP19, RNASEH2B, NOL12, PPIL1, POLD2, HAT1, ALG6, MKI67, DARS2, NASP, ZWINT, TPX2, FUOM, HAUS1, TMEM109, TIMELESS, ANP32E, MYCBP, CCDC25, PRDX4, CCDC63, DNPH1, HMGB3, DPY30, SNRNP25, CCNB1, DCTPP1, SPC24, H2AC11, NPL, TSSC4, VSIG10, RMI2, TIPIN, NUDT3, GALNT12, CDC25C, SELENOH, RACGAP1, FANCI, ELOC, HMGN5, SYCE2, POLE3, STMN1, UGDH, DLGAP5, RBBP7, HMGB2, NRM, ZMYND19, PAICS, ARL2BP, FKBP3, GINS4, NUDC, TUBA1C, POLE2, BRD9, BIRC5, GINS2, NUF2, IMPDH2, RPUSD1, TUBA4A, MAD2L1, TACC3, DNAJC9, RNASEH2A, PTMA, RFC5, CCDC34, NUCKS1, LSM2, MSH6, POP4, NUDT5, CENPQ, NCAPD2, LYAR, MRPL12, APIP, CARS2, ZWILCH, MDC1, IDH3A, RANBP1, ARL6IP4, CDCA3, BCKDK, MRPL18, SNRPD2, SPATA24, CKAP2, CINP, DTYMK, SAE1, LHX2, EIF1AD, PPA1, CKAP2L, LSM5, DIAPH3, MCM5, NUP85, RANGAP1, RPA3, TK1, ZCCHC17, GPN3, CDCA7, CCNA2, CDKN3, ARSB, RABL3, PSMC3IP, CENPM, LSM3, KNSTRN, H2AZ2, SMC1A, SNRPG, UBE2C, ANAPC15, HPF1, PTGES3, TMPO, MTRF1L, BUB1, HMGB1, CENPA, TSN, GEMIN6, OAT, MYL11, OIP5, TRIP13, SUV39H1, IFT74, MLF1, PRPS1, CENPW, SKA2, KDELR2, CYCS, TOPBP1, H2AZ1, ILF2, SACK1D, CBX3, USP50, MCM4, TYMS, METRN, PGP, HS3ST6, TTLL12, POC1A, SLC7A5, PSAT1, TFDP1, NDC1, HAUS4, CENPB, EXOSC8, CDCA8, TAMM41, PPIH, SLC25A10, NDUFAF2, CNOT6, ANAPC5, SMC2
Column: 41590_2023_1504_MOESM7_ESM.xlsx-gene_list_factor_15_myeloid_imp-Factor-15
Caption: an inflammatory secretory phenotype (Ccl2, Hif1a, Rel, Cxcl1; factor 22), IFN response (Irf7, Ifit3, Isg1**5**)  KP_Mye 5,15,17,21,23_factors_on_subsets

Genes (143): SLC35A5, PPP1R9A, IFITM2, GAS6, SCD5, BATF2, NRP2, NECTIN4, NHSL2, OGFR, XAF1, PMVK, SHF, CRIP1, IGFBP6, TGFBI, MSRB1, ADAM15, IFIT2, CCR2, FAM149A, CD244, FCGR1A, HK1, S100A11, KSR1, TPPP3, CXCL9, OAS2, GFI1, TARM1, CTSC, FURIN, IRGM, OAS3, SLC25A30, STAT2, ADORA3, NDUFA2, AOAH, LAIR1, ATP5F1E, VILL, CDNF, IER3IP1, LGALS3BP, SMIM5, ZBTB34, CFH, FN1, LST1, RIGI, CD300LD, C2, ATP5MG, XDH, PARP10, IFIT3, TSPO, TBC1D13, TAPBP, CD52, CMPK2, ADCY9, DHX58, FRAT1, PARP14, ALOX5AP, SERF2, CD300LG, TLR3, DMKN, COL6A2, GPR141, ZC3H12D, SLC12A9, GPR85, TMEM240, MX1, ADGRG6, SOCS3, IFIH1, OASL, UCP2, ZNFX1, LRG1, IRF7, GAPT, TMSB4X, APOA2, RAB31, TRIM3, SLFN5, IRF9, COPS9, ATOX1, RTP4, PRXL2B, DAZAP2, S100A8, ALDH1L1, IFITM3, BST2, UQCRQ, CASP6, LGALS9, DGKG, YES1, C4B, SP100, EMB, PARP9, TIMD4, TMC4, TBC1D14, EPSTI1, ZC4H2, CLEC12A, PKDCC, FZD8, CYSLTR1, P2RY12, ADAMTSL4, LY6E, RASSF2, SDC3, IL18BP, RSAD2, PTPN18, GBP2, DAXX, SAMHD1, ISG15, PRDX5, ZBP1, CHPF2, IFIT1, TRAFD1, GMFG, FXYD5, EMC1, SP110, GUCA1A
Column: 41590_2023_1504_MOESM7_ESM.xlsx-gene_list_factor_17_myeloid_imp-Factor-17
Caption: an inflammatory secretory phenotype (Ccl2, Hif1a, Rel, Cxcl1; factor 22), IFN response (Irf7, Ifit3, Isg1**5**)  KP_Mye 5,15,17,21,23_factors_on_subsets

Genes (174): PUS3, MET, HTRA1, DNAJB4, VAMP4, UBE2D3, ATP2B4, RAI14, GTF2F2, CMKLR1, DCAF10, RBM47, MDFIC, PPP2CA, EDRF1, MPP7, ACTG1, ANKRD66, COPG1, DNAJB6, LRRC56, PROCR, LPXN, MSMO1, DLGAP5, MFHAS1, UBE2J2, SLC4A11, ABCC1, PTGER2, SPA17, SLC25A26, GRHL1, FNDC3A, HMGXB4, MSH6, DNAJB9, PPIG, LRRFIP2, CYTIP, KLRC2, CD200R1, DNAJC12, RIT1, KANSL2, TYW2, CENPA, METTL6, SEC24D, BROX, MFAP3L, RBM5, RGL1, LPAR1, CMAS, TSPAN3, EMP1, SDC1, NET1, CEP20, SLC25A51, ARMCX3, DNMT3L, RNF217, PARD3, ST6GALNAC4, CTNND2, B3GNT5, GCLM, ETV5, EDNRB, SLC35F6, C9, NIBAN2, CARMIL1, CDK6, CREM, SERPINB8, ADAP2, APTX, TMEM115, BEND4, RAP2B, ATF4, ACSL4, RAD18, GNAT3, KANK2, HTATIP2, CCT6B, OAF, RRP1B, FBXL4, ATP6AP2, LIPT1, UFL1, MSR1, STX12, SRXN1, GFRA2, GPALPP1, ESD, C3AR1, ST3GAL1, GCSH, NPHP4, KSR2, PRDX6, TMEM39A, EVA1C, KCTD21, PKN3, KDM8, HMGA1, UCK2, NFXL1, ELK3, PHF21B, PCGF5, STX5, MTHFD2L, EEPD1, SPART, AMACR, HYAL1, PSMD11, SH3PXD2B, SESTD1, PFKL, SPECC1L, CD14, GOT1, MACROD2, HYOU1, RCBTB2, ZDHHC12, PLIN2, GTF2E2, SRA1, PAPSS2, MFAP2, ETNK2, SP3, KPNA2, EIF4E, HTR7, SNX9, TRIM46, RPP25L, LGMN, IMPDH1, ANGEL1, MDM2, GPR171, KCNK13, PLA2G4A, SLC16A1, AQP11, BAG5, VDR, RPGR, CD93, SPHK2, HDLBP, DONSON, TLR5, JARID2, KAT5, RAMP3, HOMER3, CCDC71L, STBD1, GTF2B, TIMP1
Column: 41590_2023_1504_MOESM7_ESM.xlsx-gene_list_factor_21_myeloid_imp-Factor-21
Caption: an inflammatory secretory phenotype (Ccl2, Hif1a, Rel, Cxcl1; factor 22), IFN response (Irf7, Ifit3, Isg1**5**)  KP_Mye 5,15,17,21,23_factors_on_subsets

Genes (168): APOC1, BDH2, CLEC4D, SLPI, MKRN1, ASS1, ITGAM, SPSB4, MEFV, CARMIL1, UCK2, PFKL, ADSS1, TMEM38B, ADGRG3, NDRG1, TEX2, THBD, PRDX6, S100B, PCNX1, PYGL, LDHA, PLCB1, CCL24, HDAC5, SGMS2, COL4A1, HTRA4, TACSTD2, LITAF, GRINA, CD177, ESD, SPHK1, NRG1, APOC2, TUBA1C, ST3GAL4, ECHDC3, LMNB1, S1PR3, SLC2A1, ANKRD37, F10, RAI14, IL13, BLOC1S3, PGAM1, ERO1A, PGK1, S100A4, HP, DMKN, RPL3L, VAMP4, MATK, TLR4, MMP19, IGFBP6, ANXA2, TNFAIP6, ARG1, LTB4R, OLR1, MET, UGDH, CLEC4E, ERRFI1, BNIP3, ATG4D, GORAB, IMPA2, ARG2, ANKRD66, S100A11, SRGN, BLCAP, GRHPR, SLC16A3, PLAUR, EMILIN2, SPP1, UPP1, CEBPE, PPP1R3B, RBMS1, UCP3, HILPDA, SDC1, FN1, SH2B2, TIAM1, FBXO28, TES, ATG4C, CD300LF, TGFB1, THBS1, HPSE, AIFM2, PRTN3, H1-0, TARM1, IER3, ACOD1, MGST1, ANXA9, FLOT1, NUFIP1, LSM12, HAS1, IL1RAP, AP3S1, PRDX5, TPI1, LRRFIP1, RETN, GSR, HAVCR2, GPR35, APBA3, SLC16A10, ARIH2, AP4B1, PALM, RBPMS, ALAS1, TLR5, ADORA2A, CD80, RHOV, SMOX, VEGFA, VCAN, ADORA2B, INHBA, FNDC3A, ARRDC4, CHST11, TREM1, PLA1A, MS4A4A, RHOU, LDLRAP1, TMCO6, PCGF5, CDC42EP4, CHD7, ENO1, TGM2, TRIM25, DGAT2, FCRLB, PGM2, FAM78B, CCDC71L, SOD2, EGLN3, H1-2, GNG12, S100A6, SCAMP1, CD274, GPALPP1, CCR1, METTL6, RGCC
Column: 41590_2023_1504_MOESM7_ESM.xlsx-gene_list_factor_23_myeloid_imp-Factor-23
Caption: an inflammatory secretory phenotype (Ccl2, Hif1a, Rel, Cxcl1; factor 22), IFN response (Irf7, Ifit3, Isg1**5**)  KP_Mye 5,15,17,21,23_factors_on_subsets

Paper: PMC10232368 (part 2 of 2)
